Paper: PMC2814091
Source: Rummagene, which extracts columns of genes from supplementary tables. Genes are given as human symbols even where the study used another organism, and not in the table's order.

Column: ace0009-0054-SD7.xls-Tabelle1-Unnamed_2
Caption: and ninety-five CpGs were hypermethylated, whereas 349 CpGs were hypomethylated upon aging (Fig. 1D; **Table S3**)
Genes (511): ABCA8, ABCA9, ABCC12, ACP1, ACTA2, ADA, ADAMTS18, ADAMTSL1, ADCY2, ADGRG2, ADGRG7, ADIG, ADIPOQ, ADORA2A, AIP, AKR1C2, AKT3, ALX4, ANK1, ANK2, AOAH, APBA3, APOA4, APOLD1, AQP1, AQP7, ARHGDIB, ASGR2, ATF3, ATP2A1, ATP4B, ATP6V0D2, B9D1, BAMBI, BATF, BCL10, BCL2, BHMT, BICRAL, BLVRA, BMP4, BMX, BPI, BPIFB2, BPIFB4, C14orf93, C16orf54, C1orf116, C1orf87, C3orf22, C8A, CA4, CAB39L, CAPN2, CAPS, CARD9, CARHSP1, CASQ1, CBFB, CCDC198, CCKAR, CCL13, CCL4L2, CCN5, CCR1, CCR7, CCRL2, CD19, CD2, CD200R1, CD226, CD28, CD96, CDH4, CDKL1, CFD, CHN2, CILP, CILP2, CIMAP1D, CKM, CLCA1, CLCNKB, CLDN15, CLDN19, CLDN8, CLEC14A, CLIC3, CLTCL1, CNOT12, COL15A1, COL6A3, CP, CPM, CRB2, CREB5, CRH, CRISPLD2, CRYBA4, CRYGN, CSF3, CSNK1E, CSPG4, CSPG5, CSTA, CTDP1, CTHRC1, CTLA4, CTSZ, CUZD1, CYP27B1, CYP4B1, CYP4Z1, CYP7B1, DCAKD, DDO, DES, DEXI, DHX38, DIO1, DISP1, DLC1, DLK1, DLX5, DMBT1, DNASE1L2, DYRK2, EBPL, EDARADD, ELANE, ELF4, ELF5, ELK4, ELOVL3, ENOSF1, EPHA1, EPHX1, ESM1, ESR1, ETNK2, EXOC3L2, F2RL3, FAAH, FAM193A, FAM91A1, FAT2, FBLN2, FBP2, FCGR1A, FCGR2B, FERD3L, FERMT1, FES, FGD2, FGF1, FGF19, FHL2, FNDC5, FOXA2, FOXF2, FOXL1, FPR3, FRMD1, FUT8, FXYD3, FXYD7, GAST, GBP6, GCSAM, GGT6, GJC2, GLDN, GLIS1, GLT1D1, GMFG, GNRH2, GP1BA, GPNMB, GPR132, GPR183, GPR21, GPSM2, GRAP2, GREB1, GRIK2, GRP, GSTA3, GTSF1L, GZMA, H2AC6, HAS1, HCAR1, HCAR2, HCAR3, HDC, HIVEP2, HKDC1, HMGA1, HMOX1, HOXA2, HOXA5, HOXA6, HOXB1, HOXB2, HOXB3, HOXB4, HOXB6, HOXD12, HOXD3, HP, HPCAL1, HPD, HPR, HPS4, HSF4, HTRA4, IFNGR2, IGSF6, IL1RN, INHBA, INSL5, IPO5, IQCF2, IRAG1, IVL, JAG2, JAK2, KCNAB2, KCNE1, KCNMB1, KCNQ1, KCTD4, KIF12, KIF25, KIF5B, KIR3DL2, KISS1, KLHL34, KLK14, KRT16, KRT75, KRTAP1-1, KRTAP17-1, KRTAP4-2, KSR1, LAIR1, LAX1, LCN1, LDHC, LEFTY2, LGALS2, LGI1, LHFPL2, LIME1, LIMS1, LIMS2, LIPE, LPO, LPXN, LRP5, LRTM1, LYVE1, LYZL4, MAB21L1, MAB21L2, MALL, MAP1A, MAP3K14, MAPK10, MASP1, MBD3, MEST, MFAP2, MFAP5, MFRP, MGAT4A, MGMT, MIA2, MID1, MISP, MLC1, MLN, MMP13, MMP24, MMP27, MMP3, MMRN2, MTMR1, MTNR1B, MVP, MX2, MYBPC2, MYH2, MYL1, MYL5, MYLK, NAPRT, NAV2, NCR1, NCR2, NDUFS5, NGEF, NGF, NIBAN3, NOD2, NOX3, NR1I3, NR4A1, NRN1L, NRXN3, NTF3, NTRK1, NXPE1, OPN1MW, OPRD1, OR2L13, ORM1, OSR1, OTOF, OTOR, OXCT2, P2RX4, P2RX7, P2RY11, PALM2AKAP2, PANX3, PAQR6, PAX1, PAX8, PAX9, PBRM1, PCDH12, PCK1, PDHX, PDLIM1, PDLIM2, PDZD2, PEAK3, PECAM1, PHF3, PHLDB1, PIPOX, PITPNM2, PITX1, PITX2, PKD2, PKN1, PKP1, PKP3, PLA2G2A, PLAAT2, PLAC8, PLCZ1, PLEKHB1, PLEKHS1, PLIN1, POLE3, POU3F1, POU6F2, PPP1CC, PRG4, PRKAG3, PRLR, PROCR, PTH1R, PTPA, PYCR1, QRFP, RASGRP3, RASL12, RAX2, RBP1, RERG, RFLNA, RGN, RGS14, RHOBTB1, RHOH, RIN2, RIPK1, RIPOR3, RNASE2, RNASE3, RNASE6, RNF126, RPA3, RPE65, RPS6KA2, RTL9, RUFY3, RUNX2, RUNX3, S100A10, S100A16, S100A3, S100A4, S100A5, S100B, SALL4, SCEL, SCGB3A2, SCMH1, SCO1, SCRG1, SDCBP2, SELENBP1, SEMA3G, SERPINA12, SERPINA5, SERPIND1, SF3B5, SGK2, SHANK1, SHROOM3, SIGLEC9, SIM2, SIRT6, SIX6, SLA, SLC17A3, SLC22A11, SLC22A9, SLC25A18, SLC28A1, SLC39A2, SLC67A1, SLCO1C1, SLCO4A1, SMCP, SMPD2, SOCS1, SOX15, SP3, SPAG7, SPATA6L, SPMIP8, SRP9, STAP1, STMN4, STON1, STON2, SULT1B1, SUSD1, SYNC, TAAR8, TAB3, TACSTD2, TAGLN, TAS2R19, TBATA, TBR1, TBX1, TBX5, TDRD9, TEAD1, TFF2, TGFB3, TH, THBS4, THEM5, THRB, THSD4, TIMP3, TKFC, TMC6, TMEM171, TMEM59, TMEM61, TMEM71, TNFAIP2, TNFRSF10C, TNFSF13B, TNFSF4, TNNI2, TNP1, TNS3, TNXB, TP53AIP1, TP63, TPRG1, TREM1, TREM2, TRIB2, TRIM40, TRIM65, TRIM69, TRPM1, TRPV6, TSPAN8, TSPYL5, TSSK1B, TUBB1, UBE4A, UTS2, VAMP8, VHL, VNN2, WFDC5, WFDC6, WIPF1, WNK2, WNT10B, WT1, XAF1, XPNPEP2, ZBTB32, ZC3H11A, ZC3H7A, ZCRB1, ZNF185, ZNF366

Column: ace0009-0054-SD5.xls-Tabelle1-Unnamed_2
Caption: Twenty-nine CpGs were hypermethylated upon long-term culture whereas 55 CpGs were hypomethylated (Fig. 1C; **Table S1**)
Genes (74): ABRA, ACTA2, AKR1D1, ARSL, BATF, BMP10, BMP15, BPIFB3, CARD9, CASQ2, CCL13, CCR3, CDKN2B, CEACAM3, CHST3, CPA1, CTSG, DEFA1, DLX5, DPP6, DSG4, FAM110A, FBXL22, FES, FGFR1, GK2, GLIS1, GPR87, HK1, HSD3B1, ISLR, KRTAP11-1, KRTAP13-3, KRTAP20-1, KRTAP26-1, LACRT, LCAT, LCE3D, LEFTY1, LTC4S, LY9, LYVE1, MAGEB6, MAMDC2, MBL2, MISP, MYF5, MYH1, PBOV1, PCDH12, PRSS1, PRSS55, RAB24, REG3A, RUNX3, SCN7A, SCP2D1, SELPLG, SERPINA3, SFTPB, SLC17A4, SPARCL1, SPRR2A, SPRR3, SRI, TBATA, TMCO5A, TNK2, TRIM65, TRIM69, TSC1, VN1R2, VTCN1, ZNF439
